Paper: PMC2745389
Gene lists read by software from the paper's tables and supplementary files (Rummagene). Names were converted to human gene symbols, whatever the organism studied; row order is not kept.

Column: 1471-2105-10-256-S2.xls-gnsym_probe-Gene_Symbol
Caption: related pathways. There are 69 such genes present on the microarray, which correspond to 1**2**  Additional file 2Probe sets on the pathways. The probe identifiers for the genes listed in the five breast cancer related pathways  Click here for file
Genes (66): ATR, BARD1, BRCA1, CANX, CCNA1, CCNB1, CCNB2, CCND1, CCNE1, CDC25A, CDC34, CDK2, CDK4, CDK6, CDKN1A, CDKN1B, CDKN2A, CDKN2B, CDKN2D, CHEK1, CHEK2, CUL1, DHFR, EDEM1, ELAC1, EP300, ESR1, FANCA, FANCC, FANCE, FANCF, FANCG, FBXO2, GADD45A, GANAB, GSK3B, HDAC9, LEMD3, MAN2A2, MDM2, MOGS, MTTP, MYT1, NECAB3, PLK1, PRKDC, RASGRF1, RB1, RBX1, RPS6KA1, SAE1, SEC61A1, SFN, SKP1, SKP2, SMAD3, SMURF1, TFDP1, TGFB1, TP53, TRIM25, UBE2I, UGGT1, WEE1, YWHAH, YWHAQ

Column: 1471-2105-10-256-S1.xls-TableS1-1_Estrogen-responsive_protein_Efp_controls_cell_cycle_and_breast_tumors_growth
Caption: related pathways. There are 69 such genes present on the microarray, which correspond to **1**  Additional file 1Five breast cancer related pathways. A list of the genes appearing in each of five pathways related to breast cancer  Click here for file
Genes (67): ATR, BARD1, BRCA1, CANX, CCNA1, CCNB1, CCNB2, CCND1, CCNE1, CDC25A, CDC34, CDK2, CDK4, CDK6, CDKN1A, CDKN1B, CDKN2A, CDKN2B, CDKN2D, CHEK1, CHEK2, CUL1, DHFR, EDEM1, ELAC1, EP300, ESR1, FANCA, FANCC, FANCD2, FANCE, FANCF, FANCG, FBXO2, GADD45A, GANAB, GSK3B, HDAC9, LEMD3, MAN2A2, MDM2, MOGS, MTTP, MYT1, NECAB3, PLK1, PRKDC, RASGRF1, RB1, RBX1, RPS6KA1, SAE1, SEC61A1, SFN, SKP1, SKP2, SMAD3, SMURF1, TFDP1, TGFB1, TP53, TRIM25, UBE2I, UGGT1, WEE1, YWHAH, YWHAQ

Column: 1471-2105-10-256.nxml--Gene_name
Caption: and the names of the genes in the top-scoring triple are listed in Table **4**  Top scoring triples for each of six studiesgkFCGR3ATXPB151CCND3TMSL8BIRC3PHLDB2
Genes (5): BTN2A1, HPN, SELENOP, VIP, YWHAZ

Column: 1471-2105-10-256.nxml--Unnamed_2
Caption: and the names of the genes in the top-scoring triple are listed in Table **4**  Top scoring triples for each of six studiesgkFCGR3ATXPB151CCND3TMSL8BIRC3PHLDB2
Genes (5): ARL6IP5, CST3, DARS1, NELL2, SNRPB
